Paper: PMC10705168
Source: Rummagene, which extracts columns of genes from supplementary tables. Genes are given as human symbols even where the study used another organism, and not in the table's order.

Column: cells-12-02668.nxml--Normal_Macular_RPE_Choroid_vs_Normal_Macular_Retina
Caption: those previously associated with AMD [7,29,30,52,53,54,55,56,57,58,59], CCT3, CDH9, and ACAD10 were downregulated in iAMD (**Table 6**)  Differentially spliced genes (DSGs) across disease states in the macular retina determined to be previously associated with AMD. A “+” sign indicates the gene was upregulated, while a “−” indicates the gene was downregulated. An asterisk (*) indicates that the gene was upregulated in the more severe disease state (i.e., intermediate AMD or neovascular AMD)Gene NameADAM19ARHGAP21COL4A3HERC2LRP2SKIV2LSMAD3 *SPEF2 *TRPM1ZNF385B *
Genes (26): FILIP1L, CCT3, MMP9, RLBP1, TRPM3, TGFB1, GTF2A1L, PCOLCE, ZBTB38, CD55, SRPK2, AFF1, SPEF2, FLT1, RDH5, TRPM1, C2, ARHGAP21, PILRA, CLUL1, ADAM19, TSPAN10, ABHD2, RORA, STON1-GTF2A1L, CD63

Column: cells-12-02668.nxml--Unnamed_4
Genes (47): RRAS, RORA, LRP6, UNC93B1, SYN3, TNF, RGS13, SMAD3, PKP2, SERPINA1, RASIP1, PDGFB, TRPM3, MMP19, RP1L1, PLA2G4A, VTN, TMEM97, MYO1E, TYR, TRPM1, SKIC2, PELI3, PILRA, RORB, RAD51B, TGFBR1, NLRP2, ZNF385B, TSPAN10, ME3, MMP9, NPLOC4, SPEF2, PCOLCE, STON1-GTF2A1L, VDR, ROBO1, TNFRSF10A, TIMP3, STON1, OCA2, TGFB1, RDH5, RLBP1, SRPK2, SLC16A8

Column: cells-12-02668.nxml--Unnamed_6
Genes (7): ARHGAP21, LRP2, HERC2, SKIC2, ADAM19, COL4A3, TRPM1

Column: cells-12-02668.nxml--Validated_Genes_Across_DEGs_DSGs_and_a_Bulk_RNASeq_Dataset
Genes (5): FGFBP2, AGTPBP1, KIFC3, CERKL, BBS5
